Gene lists read by software from the paper's tables and supplementary files (Rummagene). Names were converted to human gene symbols, whatever the organism studied; row order is not kept.

Genes (15): CNNM2, ACTA2, CCR1, MYO6, ABCA8, FGFR1, ABCC5, IL23A, TGFBR3, PLCB1, KATNAL1, CCL2, EPHB3, NPR1, DYNC2H1
Column: pathogens-08-00195.nxml--Day_1_p_i
Caption: and downregulated clusters of DEGs, which are summarized in Table 4, Table 5 and **Table 6**  Top clusters of antiviral DEGs on day 3 p.i. (summary of Figure 6D,G,H)LOC100348075(tubulin alpha-1B chain-like)IFIH1 (MDA5)DDX58 (RIG-I)DHX58 (LGP2)HK3TNFSF10 (TRAIL)TAP1TOP2BALPK2CCL17KIF5C

Genes (6): PRF1, HSPA8, ABCA1, DGKH, CCL22, FKBP4
Column: pathogens-08-00195.nxml--Antiviral_Genes_Affected_by_Dexamethasone_Treatment

Genes (6): TAP1, CCL17, ALPK2, TOP2B, KIF5C, HK3
Column: pathogens-08-00195.nxml--Antiviral_DEGs_Irrespective_of_Dexamethasone_Treatment

Paper: PMC6963736
